Paper: PMC11798338
Gene lists read by software from the paper's tables and supplementary files (Rummagene). Names were converted to human gene symbols, whatever the organism studied; row order is not kept.

Column: iovs-66-2-3.nxml-Table_1-Gene
Genes (9): DAPK2, ITGB4, PTK2, CAV1, SNAI2, ITGA5, PDK4, GAPDH, BCL2
